Paper: PMC12550793
Gene lists read by software from the paper's tables and supplementary files (Rummagene). Names were converted to human gene symbols, whatever the organism studied; row order is not kept.

Column: mmc1.docx-7-Unnamed_0
Genes (5): STAR SREBF2 DDIT3 HMGCR PDK1
